Paper: PMC11736898
Source: Rummagene, which extracts columns of genes from supplementary tables. Genes are given as human symbols even where the study used another organism, and not in the table's order.

Column: tkae063.nxml-Table_2-Gene_symbol
Genes (13): CAMP, CD14, CYP24A1, CYP27A1, CYP27B1, FZD7, GAPDH, HAS2, MMP1, MMP3, POSTN, VDR, WNT5A
